Paper: PMC7582243 (part 1 of 2)
Gene lists read by software from the paper's tables and supplementary files (Rummagene). Names were converted to human gene symbols, whatever the organism studied; row order is not kept.

Column: ijms-21-07368-s001.xlsx-S6-The_information_of_the_STRING_database_in_order_to_construct_PPI_networks_of_the_target_genes_of_the_DEMs_for_each_group
Caption: Click here for additional data file
Genes (139): GPM6A, CLVS1, NOVA1, AUH, AGFG1, ZBTB44, LSM14A, PLEKHB2, RAI14, HHIP, SGK1, RNGTT, ARHGAP6, SYNJ1, MECP2, GSPT1, TNPO1, MIER3, MYB, MMGT1, SRSF6, ARL13B, GRIP2, B3GLCT, DENND1B, MYCN, INTU, FBN1, WDR47, DCUN1D4, ABCA1, WNT7B, DCP2, BDNF, EYA4, CNOT6L, MYBL1, PIEZO2, MAP3K7, FOXC1, ACTB, TIAM1, ATP11C, IRF4, SMARCAD1, ZEB1, IQSEC3, ARGLU1, PEX5, PDCD1LG2, CPEB3, MAP1A, WASF3, GRIK2, SF1, SZRD1, IPO7, SLC39A9, NEUROD1, FHDC1, GABRA1, ABCB7, INO80, USP9X, MEF2C, SEMA6D, NCALD, TRIP12, ZDHHC15, ABCE1, NFIA, ELOC, RECK, DGKH, NEK6, BRWD3, TNRC6A, ZNF367, CASK, CPNE8, LDLR, TRIL, DDX6, ABCD1, YEATS2, ZFHX4, ZFPM2, NAA15, ABI1, L3MBTL3, DICER1, HNRNPU, KRIT1, CAND1, STX12, NFYA, TRIM33, CTTN, ARHGAP12, YIPF6, ADGRB3, NFASC, SPRED2, LIN28B, RNF111, NR5A2, AKIRIN1, NUAK1, FBXL5, FAM222B, NR2C2, DDA1, KBTBD8, HAS2, VAMP2, DAB2, RBPJ, REEP1, TBC1D15, TCF12, RAB1A, ADGRA2, HOXA9, DIRAS2, UBE2Z, NUP50, ZEB2, TMED5, PDE4D, CROT, ACSL4, CAB39, SLIT2, GAB1, SRGAP1, SYT1, PHF20L1, SLC25A42, FLOT2

Column: ijms-21-07368-s001.xlsx-S6-Unnamed_1
Caption: Click here for additional data file
Genes (151): SYNJ1, TMPO, YEATS2, ABCB7, ATP8A1, ZFYVE26, NUP50, PCDHAC2, ZEB1, HNRNPU, SLIT2, KBTBD8, JPH3, CTTN, MFAP3, DEF8, PHF20L1, UBE2Z, ARID4B, PDE4B, ARL13B, AMFR, WNT7B, VAMP2, NR5A2, PXDN, GPM6A, TIAM1, ATP11C, ABI1, ZBTB34, KIF2A, NCALD, SLC41A2, HAPLN1, PELI1, TRIM8, LIN28B, ZFHX4, GPAM, NEUROD1, FBXL5, DCP2, SPRED2, AGFG1, SRSF6, ARHGAP12, ACTB, CELF3, MEF2C, FOXC1, GRIK2, SLC40A1, NPTN, SF1, NEXMIF, USP9X, CELSR2, DICER1, NFASC, SLC1A3, CAB39, TET3, SOS2, BDNF, DCUN1D4, ADARB1, CUL3, NEK6, AFF4, AUH, HSPA4L, SEC24C, SRGAP1, CDKN1B, PI15, SNPH, WNT7A, RSBN1, HADHB, KMT5B, SEMA6D, CASK, ZNFX1, STRADB, FBN1, WASL, ABHD17C, TRIM33, SYT1, RBPJ, MYCN, ABCE1, BRWD3, CNOT6L, IRF4, SLC9A1, NACC2, TNPO1, CDK19, RNGTT, CAND1, B3GLCT, DIAPH2, NUAK1, LZTS3, GAB1, PKD2, LRRTM2, DDA1, NAA15, ANK3, USP33, ANKIB1, AHR, WASF3, RAB1A, MAP3K7, RNF111, IDE, LSM14A, ABCA1, PCNX1, COL3A1, PDE7B, ARGLU1, RAB9B, TNRC6A, EIF5, RFX4, SGK1, GATAD2B, MXD1, MYB, CLIC5, CLCN3, KRIT1, PDE4D, EPHA4, SNX4, FAM234B, TRIP12, MECP2, ZBTB4, KCNA4, DAB2, PTPN4, STX12, WDR47, LUZP1, UBN2

Column: ijms-21-07368-s001.xlsx-S6-Unnamed_3
Caption: Click here for additional data file
Genes (33): ELOC, GRIP2, MYBL1, RAB18, MR1, ZNF367, ACTB, NOVA1, HNRNPU, RECK, MECP2, NCALD, RAB1A, DDA1, ZEB2, AGO1, VAMP2, SLC37A4, YIPF6, SLIT2, TIAM1, TCF12, CTTN, BDNF, RAI14, TGOLN2, DCP2, GABRA1, PBX3, TRIM33, NFASC, GCG, TNPO1

Column: ijms-21-07368-s001.xlsx-S6-Unnamed_4
Caption: Click here for additional data file
Genes (37): CTTN, CLIC5, WASF3, DEF8, SRGAP1, MECP2, MEF2C, SLC9A1, CDKN1B, NR5A2, SNX4, SRSF6, HNRNPU, GCG, VAMP2, HOXA9, TNPO1, LZTS3, SNPH, UBQLN4, MFAP3, ZEB1, TRIM33, TIAM1, DAB2IP, RBPJ, GATAD2B, ANK3, UBE2Z, SLIT2, PLCB1, BDNF, ACTB, RAB1A, YEATS2, TGOLN2, AGO1

Column: ijms-21-07368-s001.xlsx-S6-Unnamed_6
Caption: Click here for additional data file
Genes (201): NCK2, ELOC, AP1S2, CDC73, KBTBD8, NR5A2, PDE10A, ABCA1, NPAS3, ZEB2, HNRNPU, FEZF2, AFDN, TEK, ZFHX4, UNC80, ELAVL2, ADGRB3, CUL2, APPL1, WASF3, NPTX1, FMR1, JPH1, MIER3, ARID2, CDK19, DDA1, PBX3, JPH3, HLCS, CGGBP1, RECK, EPHA4, NLK, ZMYND8, GCG, PHTF2, KAT6A, SMG1, PPP6R3, BLCAP, B3GLCT, NR2C2, LUC7L3, RAB22A, PEX5, ATP11C, RAB18, AGFG1, SLC12A2, UBR3, DDX6, SEMA3E, AFF4, ZBTB6, SLIT3, ARID1A, MDGA2, UBE3A, IRF2, SLC40A1, ARL13B, RAB1A, ZNFX1, NUP50, CEBPB, PDK1, CROT, SMURF2, DGKH, SUN2, NT5E, CTBP1, SZRD1, MAP2K4, SMARCAD1, CHD9, ANKRA2, AGO1, FMOD, CUL3, SYNJ1, TGOLN2, FBXW7, CHIC1, ZFPM2, HAS2, FOXC1, C9orf72, EED, MEGF11, SPEN, EIF4G2, PDCD1LG2, IDE, TSN, EEA1, NHLRC2, PAX2, RASSF5, TRIM33, TLE4, REL, HHIP, EYA4, UBQLN4, AMFR, VAMP2, RFX7, GRIP2, SERTAD4, ZDHHC15, ZBTB4, RNGTT, OTUD7B, IQSEC3, LDLR, NOVA1, GAB1, GABRA1, FBXL5, UNC5D, SH3RF1, RNF111, BNIP3, CPSF2, GULP1, TCF7L2, SGK1, UBE2K, PRKAR2B, TNRC6A, HADHB, AKIRIN1, RPS6KA5, LSM14A, ZNF521, PEX10, DICER1, ACTB, PHF19, JAG1, ABCB7, NFIA, VDAC1, STK40, SLC12A6, ZEB1, GSPT1, NFE2L2, L3MBTL3, SLIT2, YEATS2, MR1, AKAP7, EN1, TCF12, MCAM, FBN1, SLC12A5, SF1, SLC9A1, NHSL3, GATAD2B, ADGRA2, PLEKHM3, SCN2A, USP33, UBE2G1, DCUN1D4, SRGAP1, ADIPOR2, TNPO1, HOOK3, ARID4B, YIPF6, NPTN, ANO3, STAU1, FBXO11, MYB, CYTH1, PTPN9, DCP2, UBE2Z, RSF1, CLVS1, MXD1, PITX2, CLOCK, SLC37A4, MYBL1, MECP2, WNT7B, MED13, MAT2B, IRF4, PELI3, MFAP3L, BRWD3

Column: ijms-21-07368-s001.xlsx-S6-Unnamed_7
Caption: Click here for additional data file
Genes (198): RAB9B, ZBTB26, DICER1, ABCB7, AFF4, CLIC5, USP33, HADHB, MDGA2, ACTB, TSN, MECP2, GOLM2, SRSF6, SLF2, IDE, ZNFX1, FMR1, SMG1, GULP1, CHRNB2, KLHL20, SPIN1, FEZF2, DUSP3, SF1, SPEN, WNT7B, USP28, TCF7L2, NPAS3, CLVS1, EFR3A, HIPK3, HOOK3, SEMA3E, ANKRD44, FBLN7, MEF2C, NEXMIF, DIAPH2, EEA1, IRF4, KBTBD8, UBE2Z, LSM14A, ATP8A1, TET3, EED, RNGTT, GAB1, WDR7, AHR, EIF5, LUZP1, SLIT2, PAX2, FBN1, TNPO1, ADGRB3, MCAM, CDKN1B, SCN2A, PEX10, JPH3, NR5A2, UBE2G1, EN1, STAU1, RAB1A, VAMP2, PTPN4, SMURF2, SGK1, ABCA1, DCP2, ZBTB4, ANKRA2, TNRC6A, TRIM33, ZCCHC14, SNPH, ZEB1, DEF8, ATAD2B, FBXW7, CPSF2, FOXC1, SLC9A1, UBE3A, PITX2, EPC2, CLCN3, IGSF3, DCUN1D4, THAP1, NT5E, ARL13B, MYBL1, CUL3, KMT5B, ARID2, ATF6B, EIF4G2, DDA1, B4GALT6, ARID4B, SELENOI, PXDN, ANO3, APPL1, NFASC, ZMYM4, ZSWIM6, UBQLN4, SLC40A1, CYTH1, COL3A1, WASF3, CDC73, DNAJB9, ELAVL2, REL, YIPF6, ZFHX4, NPC1, CLOCK, NFIA, JAG1, ZFYVE26, SOS2, ARMC8, RNF111, UBE2K, HOXA5, MFAP3L, NPTN, ADARB1, VDAC1, BRWD3, LRP2, NCK2, SMPX, AMFR, TGOLN2, PDZD2, MED13, ARID1A, GSPT1, GATAD2B, FBXL5, RBM27, HNRNPU, SLC12A2, CDCA4, SLC9A2, ATP11C, UBN2, NLK, FBXO11, CD69, EGR2, CEP135, HIBADH, SMARCAD1, PCDHAC2, ZBTB10, SRGAP1, PKD2, PTPN12, CCNT2, YEATS2, SLIT3, BNIP3, CTBP1, CUL2, PLPPR4, CDK19, PRKAR2B, B3GLCT, LRRC28, LIN28B, AGFG1, AGO1, POLR3E, SYNJ1, AP3M1, AFDN, GCG, RECK, RAB22A, SLC12A5, CHIC1, GPAM, EPHA4, SH3RF1, CEBPB, MYB

Column: ijms-21-07368-s001.xlsx-S6-Unnamed_9
Caption: Click here for additional data file
Genes (145): AKIRIN1, NFYA, SEMA6D, STK40, IQSEC3, KBTBD8, NR2C2, GAB1, ABCB7, EYA4, MIER3, SPRED2, NEK6, SLC12A6, TNRC6A, SNX25, FEM1C, PTPN9, NOVA1, JAG1, USP33, CADM2, RSF1, PLEKHM3, VAMP2, SLC12A5, CYBRD1, PDK1, FBXW7, RNF111, SESN3, SF1, STAU1, NLK, SLIT3, TNPO1, UBE3A, FMR1, IL13RA1, BRWD3, PPP6R3, LSM14A, VDAC1, TGOLN2, MAT2B, GATAD2B, CAND1, ETNK1, GIPC3, PDE10A, CNOT6L, MIER1, INTU, YAF2, DCUN1D4, OXR1, YIPF6, SYNJ1, CEBPB, CDC73, RASSF5, SMG1, PHTF2, RAB18, SRGAP1, SMARCAD1, MXD1, ZNFX1, CGGBP1, HHIP, CPSF6, MECP2, SUN2, EEA1, BORA, HS3ST5, RPS6KA5, SLIT2, PBX3, EED, DDX6, DICER1, CROT, AUH, DIRAS2, TMED5, OTUD7B, PDCD1LG2, WNT7B, HNRNPU, ARID4B, YEATS2, SMURF2, ZDHHC15, UBL3, FHDC1, UBE2G1, SCN2A, RAB1A, GRIP2, DDA1, YOD1, AFDN, CDK19, AFF4, CUL2, FBXL5, FRMD5, RICTOR, FBXO11, PDE4B, SZRD1, NPAS3, SLC37A4, SOCS5, ACTB, UBE2Z, GABRA1, NT5E, RUNX1, RFX7, TCF7L2, ARL13B, STX12, TCF12, CYTH1, SH3RF1, LATS2, SEMA3E, SPSB1, PDE7A, NPTN, ZBTB6, DLAT, CUL3, PPP4R4, AQP4, NHLRC2, LDLR, RNGTT, AGFG1, NUP50, SGK1, GCG, IRF2

Column: ijms-21-07368-s001.xlsx-S6-Unnamed_10
Caption: Click here for additional data file
Genes (137): AFDN, GATAD2B, UBE3A, FMR1, FAM234B, AQP4, SLIT2, USP33, MOB4, FEM1C, ARHGAP36, EED, SOCS5, RAB1A, SMURF2, ARID4B, SEMA6D, TCF7L2, KBTBD8, CAB39, CYTH1, RNGTT, EPHA4, SH3RF1, DICER1, SLIT3, SCN2A, RAB9B, ANKRD44, WDR7, AFF4, EPC2, CLOCK, SMARCAD1, ARL13B, SPRED2, NEXMIF, SNX4, CUL2, ANO3, ATP6V1B2, SF1, ATP8A1, ZCCHC14, SPSB1, UBN2, PKD2, EREG, ZFYVE26, CDKN1B, CEP135, AMFR, CEBPB, FBXW7, RICTOR, ABCB7, EFR3A, YEATS2, FBLN7, CD69, AUH, NUP50, GAB1, SNPH, SGK1, TNRC6A, FBXO11, EN1, MEF2C, STX12, ACTB, PTPN4, FBXL5, YOD1, PLPPR4, TGOLN2, CYBRD1, CDC73, CNOT6L, NACC2, NFASC, CDK19, EEA1, SRSF6, TNPO1, RUNX1, CCNT2, UBE2Z, CLIC5, HNRNPU, ANKRA2, UBE2G1, NPTX1, LSM14A, CUL3, MDGA2, ETNK1, DCUN1D4, GPAM, AGFG1, GSPT1, KLHL20, SOS2, ARMC8, NT5E, CLCN3, PPP4R4, SELENOI, STAU1, MECP2, SEMA3E, GCG, ZNFX1, VDAC1, ZSWIM6, JAG1, VAMP2, WNT7B, ADARB1, LIN28B, CAND1, SRGAP1, BRWD3, HIBADH, SLC12A5, USP28, LRTOMT, CELSR3, DEF8, RAB11FIP2, DDA1, SYNJ1, SLC40A1, CPSF6, TMPO, NLK, NPTN

Column: ijms-21-07368-s001.xlsx-S6-Unnamed_12
Caption: Click here for additional data file
Genes (59): LUC7L3, PEX5, PELI3, MECP2, KBTBD8, PBX3, NPTN, NFIA, STK40, YEATS2, AGFG1, AGO1, SLIT2, PDE10A, GCG, DICER1, AKAP7, PDCD1LG2, RFX7, RPS6KA5, MR1, DCUN1D4, ARL13B, OTUD7B, CROT, MFAP3L, GAB1, ZDHHC15, ZNFX1, PHF20L1, SYNJ1, FBN1, SMARCAD1, NOVA1, UBQLN4, KAT6A, YIPF6, HAS2, UBE2Z, ABCA1, LDLR, LSM14A, GULP1, BRWD3, SH3RF1, NLK, CUL3, EYA4, RAB18, WNT7B, FBXL5, SZRD1, SLC12A5, TGOLN2, FBXW7, JPH1, TCF7L2, ACTB, SLC37A4

Column: ijms-21-07368-s001.xlsx-S6-Unnamed_13
Caption: Click here for additional data file
Genes (65): AGFG1, DDA1, SH3RF1, MECP2, UBQLN4, ABCB7, FBXL5, PKD2, BRWD3, ADARB1, ABCA1, PXDN, ZFYVE26, FBXW7, EFR3A, TET3, AP3M1, WNT7B, CD69, ARID4B, AFF4, YEATS2, DNAJB9, EPHA4, TGOLN2, NFIA, FBN1, MFAP3L, SRGAP1, APPL1, ZNFX1, UBE2Z, SLC9A1, ARL13B, DCUN1D4, GPAM, SLC40A1, VDAC1, ACTB, VAMP2, ATAD2B, ATP8A1, PTPN12, HADHB, SLIT2, NEUROD1, ATF6B, CDK19, JPH3, LIN28B, MEF2C, USP28, B4GALT6, ANO3, CUL3, DEF8, AGO1, GCG, SOS2, HNRNPU, GATAD2B, TCF7L2, SYNJ1, NLK, COL3A1

Column: ijms-21-07368-s001.xlsx-S6-Unnamed_15
Caption: Click here for additional data file
Genes (106): DDX6, PHF19, SYNJ1, ZFHX4, KBTBD8, TRIM33, AGFG1, TNRC6A, DCP2, ZDHHC15, PHTF2, GAB1, WASF3, ZBTB44, GABRA1, ACTB, YEATS2, TMED5, RPS6KA5, UBE2Z, STX12, SRGAP1, TIAM1, AUH, PDE4B, PDE10A, ZEB1, FHDC1, B3GLCT, UBE2G1, ELOC, NUP50, SMARCAD1, DIRAS2, LSM14A, DGKB, PDE7A, RALGAPB, DICER1, BORA, L3MBTL3, ZEB2, ARL13B, EED, HNRNPU, SLIT2, YIPF6, CNOT6L, SLC9A6, IRF4, SGK1, RAI14, GATAD2B, BRWD3, ZNF644, PDE4D, FBXL5, IQSEC3, MYBL1, PDCD1LG2, SEMA6D, DDA1, TCF7L2, STAU1, SEMA3E, HHIP, TCF12, EEA1, RAB1A, WNT7B, ADGRA2, PIEZO2, PLEKHB2, EYA4, ATP11C, UBN2, MEF2C, VAMP2, CUL3, LDLR, GRIP2, JPH3, SLC12A6, PTK7, RECK, PLEKHM3, SZRD1, KRIT1, NR2C2, IPO7, ZNF367, CDK19, UNC80, SCN2A, DCUN1D4, MECP2, NEK6, CDC73, ARID4B, PDK1, RFX7, RNF111, FOXC1, INTU, SH3RF1, CPEB3

Column: ijms-21-07368-s001.xlsx-S6-Unnamed_16
Caption: Click here for additional data file
Genes (106): DDA1, GAB1, ZBTB34, ZNF644, CDKN1B, CUL3, WASF3, ARID4B, WASL, NT5E, SOS2, SNPH, MYBL1, TNRC6A, TCF7L2, SH3RF1, YEATS2, DEF8, SLC9A6, KMT5B, NR3C1, EED, GLCE, PDE4D, SYNJ1, WNT7B, EPHA4, LZTS3, AUH, UBE2G1, MEF2C, PTPN4, AFF4, VAMP2, CLIC5, EEA1, ZCCHC14, FOXC1, SCN2A, NPTN, HNRNPU, FAM234B, SGK1, NACC2, NFASC, UBN2, BRWD3, AGFG1, CEP135, SRGAP1, CDK19, STX12, FBXL5, SNX4, DCP2, LSM14A, ANKRA2, TRIM33, EPC2, USP33, TMPO, SLC40A1, KLHL20, ARMC8, ADARB1, ZEB1, KCNA4, ATP8A1, TNPO1, NUP50, CNOT6L, PKD2, SEMA6D, RNF111, ZFYVE26, IRF4, ACTB, AMFR, ARL13B, SEMA3E, RAB1A, CAB39, PELI1, PXDN, SMARCAD1, ZNFX1, PDE4B, B3GLCT, ABCB7, LIN28B, CDC73, CELSR3, GATAD2B, ATP11C, CLCN3, WDR7, DCUN1D4, UBE2Z, MECP2, RBPJ, KBTBD8, STAU1, DICER1, NR5A2, ZFHX4, TIAM1

Column: ijms-21-07368-s001.xlsx-S6-Unnamed_18
Caption: Click here for additional data file
Genes (46): CROT, RNF111, SYNJ1, AGO1, COL3A1, ELAVL2, PHC3, GAB1, KBTBD8, MAT2B, AFF4, AGFG1, COL5A1, DICER1, ATP8A1, TCF12, TAF5, ELAVL1, GABRA1, RAB22A, SMG1, UBE2G1, TMED2, SLIT2, IRF2, TCF7L2, RFX7, UBE2Z, GCG, TMED5, VAMP2, AP1S2, TNRC6A, CPSF2, TGOLN2, HNRNPU, CDC73, ELOC, ACOX3, SUN2, WASF3, GATAD2B, CCNT2, INO80, RAB1A, ACTB

Column: ijms-21-07368-s001.xlsx-S6-Unnamed_19
Caption: Click here for additional data file
Genes (48): CPSF2, HADHB, ACOX3, RNF111, WNT7B, COL5A3, KLC4, VAPA, CDC73, CCNT2, ANKRA2, TNRC6A, EED, NPTN, TGOLN2, EREG, AGO1, STAG2, GATAD2B, GSPT1, WASF3, PEX10, ELL2, MEF2C, SOS2, KLHL20, ACTB, AFF4, TCF7L2, SNX4, AGFG1, CLVS1, ELAVL2, UBE2Z, HBP1, RAB9B, WASL, VDAC1, HNRNPU, SYF2, UBE2G1, COL3A1, APBA1, SRGAP1, RAB22A, KBTBD8, VAMP2, TMED2

Column: ijms-21-07368-s001.xlsx-S6-Unnamed_21
Caption: Click here for additional data file
Genes (88): MED13, DDA1, ELAVL2, CROT, AP1S2, RNF111, UBE2Z, AGFG1, OTUD7B, FBXL5, RFX7, SLIT2, GAB1, SMURF2, TCF7L2, ZNFX1, SYNJ1, SMG1, CPSF2, HNRNPU, MYH10, DCUN1D4, TCF12, RAB1A, CCNT2, ATP8A1, CTBP1, BDNF, ABI1, NEK6, DCP2, RAB22A, PEX10, UBE3A, PPP6R3, TMED5, RBMX, DICER1, SUN2, CUL3, GATAD2B, GCG, USP9X, NFASC, SCN2A, TNF, EED, ACTB, FMOD, MAP2K4, TGOLN2, CEBPB, SPRED2, MEF2C, AFF4, GABRA1, SF1, BORA, IDE, KBTBD8, FBXW7, SH3RF1, VAMP2, ELOC, ZEB1, CAND1, MAT2B, DDX6, AGO1, CUL2, STX12, CDK19, PHC3, NFYA, UBE2G1, CDC73, RAB18, SEC24C, NUP50, SRSF6, YIPF6, WASF3, ALDH1A3, TMED2, IRF2, SNX18, TNRC6A, NLK

Column: ijms-21-07368-s001.xlsx-S6-Unnamed_22
Caption: Click here for additional data file
Genes (78): CCNT2, GATAD2B, UBE3A, MYB, CEP135, TMED2, EGR2, SLIT3, DCX, GSPT1, CAND1, ANKRA2, AGO1, TCF7L2, AGFG1, SRGAP1, TNF, GPAM, MEF2C, KLHL20, LRTOMT, NPTN, CDC73, NFASC, RAB9B, DCUN1D4, ACTB, RNF111, WNT7B, KLC4, CDK19, NEUROD1, TNRC6A, NUP50, VDAC1, CUL3, WASF3, NR5A2, EED, RAB22A, CTBP1, STAG2, SH3RF1, WASL, SNX18, CEBPB, SYF2, IDE, SMURF2, AFF4, RBMX, B4GALT6, EREG, PEX10, NR3C1, SRSF6, GAB1, UBE2G1, ELL2, DDA1, SEC24C, DCP2, CUL2, TNPO1, FBXW7, SOS2, FBXL5, TGOLN2, RAB1A, CPSF2, VAMP2, HNRNPU, YIPF6, UBE2Z, SF1, KBTBD8, VAPA, CDKN1B

Column: ijms-21-07368-s001.xlsx-S6-Unnamed_24
Caption: Click here for additional data file
Genes (87): RNGTT, DCUN1D4, AGO1, DDA1, PPP6R3, C2CD5, NEK6, CPEB3, IRF2, BDNF, FBXL5, SH3RF1, DDX6, TGOLN2, CDC73, VAMP2, BORA, NLK, SMG1, ACTB, TMED2, SLIT2, NECTIN3, TNRC6A, NFASC, PHF19, CAB39, SF1, RAB1A, RAB18, FBXW7, UBE2G1, ATP8A1, ITGB1, GTF2H1, UBE2Z, AGFG1, DICER1, SYNJ1, DAB2, YIPF6, RNF111, JARID2, NCALD, PHC3, FGFRL1, TCF12, AP1S2, AFF4, EED, DCP2, MAP2K4, SUN2, HNRNPU, ACOX3, GAB1, MDGA2, SCN2A, CUL2, MEF2C, TNF, RAB22A, KBTBD8, PELI1, CUL3, SMURF2, GATAD2B, SNX18, CROT, TMED5, CTTN, CAND1, GABRA1, ANK3, SPRED2, COL3A1, RFX7, SEC24C, ELOC, CCNT2, MAT2B, IRF4, RBMX, NUP50, WASF3, NFYA, STX12

Column: ijms-21-07368-s001.xlsx-S6-Unnamed_25
Caption: Click here for additional data file
Genes (86): AFDN, ANK3, AFF4, STAG2, YIPF6, AGO1, NUP50, HSPA4L, IRF4, RNF111, VAPA, RBPJ, SEC24C, AGFG1, CNOT6L, RAB1A, PELI3, CTTN, RAB22A, GATAD2B, EGR2, SH3RF1, MEF2C, STRADB, GSPT1, ELL2, TGOLN2, CUL3, JARID2, FBXW7, VAMP2, GAB1, CDC73, RBMX, TMED2, DDA1, HADHB, GPAM, CEP135, WNT7B, TIAM1, KLHL20, SNX18, SRSF6, DCX, CUL2, NR3C1, SMURF2, IDE, KLC4, EED, SLIT3, NR5A2, MYB, TNPO1, NEUROD1, UBE2Z, ACOX3, DCUN1D4, HNRNPU, NPTN, ACTB, DAB2, TNF, NFASC, KBTBD8, SOS2, SPRED2, GTF2H1, DCP2, SRGAP1, CCNT2, CAND1, EREG, RAB9B, COL3A1, MSR1, WASL, FBXL5, FBN1, RECK, TNRC6A, UBE2G1, ANKRA2, CDKN1B, WASF3

Column: ijms-21-07368-s001.xlsx-S8-Unnamed_1
Caption: Click here for additional data file
Genes (843): ITGAV, SMARCA5, SHISA2, ZNF763, MR1, PDE7B, SOX13, CACNB2, SELENOI, KCNQ5, GALNT3, KIAA1549L, TNF, HLCS, ELAVL2, PCNX1, PTBP2, CTTN, PAIP1, YEATS2, ALPK1, PANK3, DOCK7, EN1, PLCB4, DENND1B, ABI1, ELAVL4, GULP1, FGL2, INO80, RFX7, ZNFX1, KCNK2, HTRA3, TRPC1, TMF1, MAP2K4, FMOD, TENT5A, PHF6, EYS, YY1, VPS26A, SPSB1, MDFIC, ATP6V1B2, DEF8, RAB18, RESF1, ADAM10, RUNX1, SEMA3E, SGK1, TMEM41B, GPBP1L1, PLPPR4, TRIM33, SPOPL, HORMAD1, SNAI2, SCN2A, TIAM1, NUMB, GPAM, CELSR3, SLC6A13, RAI14, FERMT2, SORBS1, CTBP1, GPM6A, NWD2, TTPAL, PTCD3, AKIRIN1, XKR7, EEA1, RALGAPB, MYB, FRS2, SLC12A5, L3MBTL3, ST6GALNAC3, BTAF1, DDA1, RPS6KA5, PRTG, CADPS2, FIGN, FLI1, LUC7L3, ATRNL1, ARID3B, TEK, GABRA1, MCAM, AOPEP, HSPA4L, PARP8, ACVR1, C9orf72, SLC2A13, SNAPC1, ZFAND5, SRSF1, CNBP, WDR7, EGLN1, DACT1, ZFYVE26, LIN28B, FIBIN, AFDN, MIER1, YOD1, FAM131C, ARMC8, AFF4, RAB11FIP2, CYBRD1, FAM76A, TBC1D15, PPP4R1, SCD5, CDKN1B, ELOC, DIRAS2, CREBZF, MYBL1, ZFHX4, TET3, WNT7A, B4GALT6, NFIA, IQSEC3, TMEM132E, ZNF32, FLOT2, PEX5, NR2C2, MYH10, PDCD1LG2, LENG8, ZNF331, TCF4, SIDT1, KLHL20, C5orf47, MAP7D1, DAAM1, FAM8A1, FOXJ3, UBQLN4, UBL3, EPHA4, HS3ST5, EREG, SEC24C, ACTB, TBX4, FEZF2, ZCCHC14, TMEM65, NEDD9, SESN3, JAG1, RBMX, PREX2, ADGRL1, IGF1, PBRM1, SPRY2, PI15, EIF4G2, KAT6A, RAB1A, PRDM11, MED13, EXPH5, ANO3, ADGRF4, TNS1, ATP2A3, SLAIN1, DGKB, ZBTB10, CD69, SLIT2, ZFPM2, MKNK2, CNPY2, SPEN, FOXO1, SMARCD1, THAP1, ZDHHC15, NAA15, ARID2, ACOX3, NPTN, TRAPPC8, CLDN20, PANX2, SPRY4, CLDN22, SGCZ, VPS13C, TMED2, PLPPR1, NACC1, ETV1, CAPN5, SLC41A2, HIPK3, TIMM17A, DCP2, PLXNA2, MEF2A, PTPN3, NACC2, MEF2C, ETS1, PYROXD1, IDE, ABHD17C, TCF12, ZBTB34, ETNK1, NFIC, TSLIG2, EIF5, ITGB1, CDK19, EFNA2, DMD, AKAP11, EFR3A, KRIT1, CTNNB1, KCNMA1, ZNF138, TUT4, ZNF367, ABCA1, CHD9, FIGNL2, AKAP9, NFE2L2, PCDH17, FANCF, SLC12A2, ATP8A1, GRIP2, PURG, PTPN21, NKX3-1, RNGTT, GRIK2, CNTN1, RAB5B, PDE4D, TMEM209, NFIX, RSF1, ZBTB20, SYF2, TRIM63, CDK13, SLC12A6, ACTL6A, BRWD3, OSBPL8, RAP2C, TNPO1, ZMYM4, PDXDC1, IKZF2, HMGA1, VDAC1, RTL5, MTMR12, TM9SF2, REL, PDE7A, AMFR, ACSL4, BOD1L1, KLC4, NUP50, ANKRD42, DYRK2, ZNF568, C2CD5, NHLRC2, AGO1, FGFRL1, KIF3B, TGOLN2, RNF169, KCNA6, NADK2, RIMS4, MPDU1, TSC22D2, CXADR, NCOA1, PAFAH1B1, PITX2, UBN2, AQP4, TMEM108, CRACD, SEMA6D, RANBP17, ERCC6, DENR, MYEF2, HAPLN1, GOLM2, IL13RA1, ZNF704, LHX8, RECK, PLEKHB2, ZDHHC21, GCG, FBLN7, PRDM6, CADM2, FMR1, HOOK3, PHTF2, PIEZO2, NAA60, PCDHAC2, RAB35, DUSP8, EOLA1, MSR1, IDS, HIBADH, PTPN4, PTPRJ, PRKAR2B, PIK3C2A, C3orf70, CELF3, OSBPL3, RTKN2, NR5A2, APPL1, FAIM2, WASF3, WASL, CAMSAP2, PAN3, SLC9A2, CPSF2, MTMR3, DAB2IP, ZEB1, KCNG4, HIC1, PLEKHO2, NIBAN1, ARHGAP6, AKAP7, NRG3, UBA2, ARHGAP44, ARFGEF2, SNPH, ITPRID2, NR6A1, TNRC6C, HOXA9, HOXA5, OXR1, SH3RF1, ABHD13, ATP11B, NPC1, FAM234B, LRTOMT, SGMS1, LRP2, CREBRF, KMT5B, HADHB, KHDRBS2, DICER1, TRIM71, RFX4, TMPO, PRKAA2, NPAS3, KIF2A, TASOR2, FBN1, TNRC6A, HOXB5, CGGBP1, KANK2, SLF2, GDF10, PXDN, KCNK10, KANSL1, EYA4, RBM27, CEMIP2, FHIP2A, AP1S2, CASK, TMEM135, BOK, GFM2, ARID4A, WDTC1, DDX6, EGR2, ARMC1, TBL1XR1, MROH2A, ZSWIM6, ZC3H11A, GLCCI1, SLIT3, PNRC2, BNIP3, CPSF6, NR2E1, TESMIN, SMPX, FRMD5, TPK1, TAF5, ADIPOR2, WDR47, MAFB, POLR3E, NCOR1, NEXMIF, STK40, LATS2, PLCB1, CROT, CELSR2, SLC9A1, PAX2, LARP6, NOVA1, PDE5A, DLST, CHD1, NUAK1, SLC40A1, SLC25A42, HHIP, CHST4, SHPRH, PTPN12, ATAD2B, OSR1, CLIC5, PPM1A, DIAPH2, TMED5, SIX2, FOXC1, KBTBD2, TAB2, ADGRB3, ZNF521, CTNNAL1, ARHGAP28, CCN2, RABEP1, DCUN1D4, RIC1, NCK2, MPZL2, ADGRA2, UNC5D, UBR3, ZBTB35, AGFG1, PUM2, NXPH1, LRRC28, SLC26A3, SLC7A11, ZNF423, SUN2, YAF2, C20orf96, FNDC3A, SLC6A17, IGF2BP1, ANKRA2, GTF2A1, MACIR, EED, PPP6R3, GCM2, OSBPL6, FOXN2, PELI2, CCAR2, PALM2AKAP2, DAZL, SHCBP1, SRGAP1, PRICKLE2, GLCE, HCFC1, SLC50A1, MECP2, DPH3, ZFX, ARL13B, POU2F1, RNF112, HMGB3, NFASC, RAP1GAP2, CEP135, FAM222B, HBEGF, PPP4R4, RBPJ, SLC13A3, TRIOBP, PEX10, SEPTIN8, NCALD, TCF7L2, TMEM170B, AUH, LZTS3, SYT4, SYNJ1, SMG7, DNAJB9, MAP3K2, ZEB2, ATP11C, NECTIN1, RAB22A, OTUD7B, VWA3B, VASH2, RELT, PTPN9, NEK6, BLOC1S5, AIFM1, NFAT5, PRAMEF12, SIX1, LARP4, RASSF3, SMURF2, TRIM8, UBE4B, PBX1, SLC4A8, SLC9A6, MMGT1, CLCN3, TLE4, ARHGAP12, FBXL5, FAM3C, NCKAP1, AGPAT4, GIPC3, SLC37A4, CHST2, LDLR, FEZF1, DUSP4, CKAP4, CDC73, GATAD2B, ARHGAP36, LHFPL6, SRSF6, LRRTM2, SHISA7, SLC38A2, LRCH2, ATAD5, ELAPOR2, HYCC1, USP28, STK17B, SLC4A7, ZC3H12B, BDNF, CLOCK, SOS2, TSN, ELAVL1, ABCB7, LRP1, INSR, ZDHHC2, MFAP3L, CUL3, PPP4R3B, DDX17, ARGLU1, ZBTB6, ASPA, CAB39, ZBTB4, CPLX2, SLC2A12, STC1, PRR14L, PJA2, DYNC1LI2, GXYLT1, RBFOX1, RIN2, SNX8, IKZF5, ZNF800, CUL2, ZMYND8, BEND4, ARID4B, S1PR1, LSM14A, ANKRD13C, NT5E, PDZD2, SCYL2, MAP1A, TBC1D1, NHSL3, FOXP2, CNOT6L, BRD1, FBXO11, PROX1, CPEB3, SYT1, PHC3, SZRD1, ALDH1L2, SGO1, PDK1, DUSP3, STRN3, UBE2G1, EMP2, FHDC1, ZNF99, NR3C2, KL, SLC39A9, TSLIG3A, SOCS5, DGKH, FLRT2, TFAP2B, RNF13, DYNLL2, VEZF1, ELL2, MGAT4A, CEBPB, ZMYND11, STARD13, BLCAP, RIMKLB, INTU, COL3A1, NEUROD1, GSPT1, ACVR2B, TNS3, ZBTB26, MAPK6, SLC35F1, REEP1, MYCN, MAML2, ANKRD44, ANKIB1, NDFIP2, CLUL1, NFYA, STAG2, HACD3, GARRE1, ANK3, NR3C1, PTPRE, VAPA, CCNT2, WNT7B, RNF111, PDZK1IP1, PHF20L1, PTK7, MCUR1, FEM1C, CCDC97, RICTOR, PELI3, ANKRD13A, DCX, AVIL, EHF, IPO7, MAT2B, REV3L, ATF6B, IRF4, SNRPD1, CDCA4, ZNF644, RAB3IL1, CASZ1, SSBP3, ONECUT2, ZMIZ1, LRP1B, MIER3, BNC2, SLC16A2, PCDHGC3, NRARP, PBX3, CHRNB2, NR1D2, CERS6, DAB2, GTF2H1, UBE2Z, HAS2, ATOSA, ARID1A, UBE2L3, CHIC1, CYTH1, USP9X, RAB9B, SLC1A2, OTUD4, FLRT3, BAZ2A, SERTAD4, DORIP1, PDE10A, PPP2R2D, TRIL, HMGA2, ABCE1, ZBTB44, RSBN1, PDE4B, UBE3A, AR, RAB11B, STAU1, SMARCAD1, UNC80, TRIP12, ARFGEF1, YTHDF3, JPH1, STEAP2, SMG1, BORA, HNRNPU, HMGB1, C11orf58, MARK2, GAB1, RASSF5, ZC3H12C, HIPK1, PAPPA, PPFIA2, JPH3, FAIM, TRHDE, MAP3K7, PLEKHM3, YIPF6, STX12, CACNA2D1, ELFN1, FBXW7, TSHZ3, RBAK, CCNA2, CDK8, DLG2, NLK, PKD2, EBF3, PDCD6IP, UBE2K, ZNF275, VAMP2, KLK4, IGDCC3, STRADB, MXD1, CLVS1, KBTBD8, KCTD9, MOB4, MPPE1, IGSF3, PHF19, USP33, UBN1, TET2, ADARB1, NPTX1, MFAP3, SECISBP2L, KCNA4, SLC35A3, ANKS1A, ID4, TRABD2B, PELI1, ABHD3, SRSF2, IL36G, ENPEP, RBM39, FILIP1, LUZP1, NUDT4
